Source: Rummagene, which extracts columns of genes from supplementary tables. Genes are given as human symbols even where the study used another organism, and not in the table's order.

Genes (7): MYL7, WNT5B, WNT5A, WNT11, NKX2-5, MYL2, TNNT2
Column: main.nxml--GAPDH
Caption: that of GAPDH. Nucleotide sequences of the primers used in PCR are listed in **Table 1**  Primers used for quantitative RT-PCRTNNT2NKX2-5MYL2MYL7WNT5AWNT5BWNT11

Paper: PMC7256449
